Source: Rummagene, which extracts columns of genes from supplementary tables. Genes are given as human symbols even where the study used another organism, and not in the table's order.

Genes (596): PRPF3, TRIM24, SMAP2, ITM2B, CRYZ, GALNT16, UTP25, GNL3, FKBP1B, MVK, CLIP2, CLTB, PPT1, NIFK, PINX1, LHPP, DCAF8, POLR1B, PCDH1, CFL2, PTPN2, GNG3, OCIAD2, PIGS, RACK1, OPTN, KRIT1, WASHC5, EFNB3, SINHCAF, DNAJB4, STAM2, MAGEA4, MACF1, SH3GLB2, EXOC6B, HIP1, DOCK3, PPM1B, INPP4A, ABLIM2, PSAP, DLG4, CNTN1, FIG4, SETD7, UTP15, UFL1, PPP2R5B, POLR3B, TRAP1, ABCF3, NUCLEOLIN, RRP1B, ZNF445, DDX18, SNX13, PABPC1, NRBP2, VPS53, F5, RALA, CLPP, HLTF, C4A, AMPH, RAP2A, PCYOX1, DNAJC5, SEMA4D, PHF1, MYO6, LEMD2, USP24, HSPBP1, EIF2A, HECTD3, CADM3, SMCR8, NGDN, PNPLA8, DST, PRKACB, SHPRH, NOP14, DIMT1, SNX14, TAX1BP1, UTP4, PRPF40A, ALKBH2, PSAT1, ZBTB21, POLR1E, ZNF618, SFXN4, STXBP4, EEA1, PMM1, AP2B1, PTPN23, ARFGEF1, AGO3, EPS15, VPS13D, TXLNA, SLC1A5, ITSN2, TRIM3, WDR75, VAT1, RIOX1, ATL3, SLC18A2, ACTL6A, SETMAR, NR2C2AP, RPL7A, TBC1D9B, TOLLIP, CDK5RAP3, ATP13A2, PPA1, SYT1, ANGEL2, ZCCHC3, PUS7, CACNA2D3, UTP3, RRP7A, CNP, CORO2A, HOMER1, MATN2, ERAP1, PLEKHG3, DOCK9, NOP2, CMAS, LDHB, PITPNA, CIP2A, GPX4, PFKFB3, TAF1B, DDX47, CARMIL3, AGAP2, PLD6, NEGR1, PPAT, KAT6B, ATIC, TRA2B, DTYMK, UBE2T, MKRN2, PPP1R21, AP1M1, PDGFRA, PLEKHM2, DPP6, FABP3, TPPP3, EPB41L1, DNAJC2, ELAPOR2, ATP6V1F, GATD1, APOOL, MYO5A, TBCK, WDR43, GSTO1, CRIP2, SPG11, ARHGAP23, FNBP1, AK3, EFHD2, UTP18, UTP14A, WDR36, CLNS1A, ABLIM3, AHCY, TKT, SH3GLB1, BORCS5, TRIM36, EEIG2, DCUN1D5, PACSIN2, UGDH, VPS51, GSTK1, ZNF354C, A2M, SYT17, HID1, NOL10, CAMK2B, CMSS1, NMNAT1, ME1, PI4KA, RBCK1, TMEM65, PIP4K2C, SERPINB9, CCDC88C, RRAGC, TUB, ACADS, ATAD3A, NAT10, SPTBN1, FNBP4, EML2, CCDC124, RPS4X, SGPL1, VPS33A, LAMA3, NPEPPS, NEK7, SCO1, VARS1, SGIP1, RYBP, IMP4, DNM2, TBL3, HECW1, ABCB6, PRPH, PPFIA1, TTC9, CHD1L, PYGM, BAZ1A, KIFAP3, COPS7A, MAP6, DYNC1I1, CLIP1, TMEM63C, MPP2, NRAS, KXD1, MPST, SYNJ1, DNAJA4, PCBD1, NOL11, ABCE1, HEATR1, HERC4, MTHFD1L, RSL1D1, TRIM28, DNM1, MAPRE2, RASA4, SNCG, STX7, GNA12, LYPLA1, KIAA0513, GNB5, CHP1, AKR7A2, DUSP3, PITHD1, HMGCL, CBS, SPTAN1, LRRC47, RPL35A, DDX1, MFN2, ATP6V1B2, PTPRA, RUVBL2, RHOB, CC2D1B, SCN7A, OSBPL9, FBXO42, TOM1, NRXN2, TOMM40, SRSF4, EZR, WDR81, VPS41, CORO1B, HPCAL4, CDC42BPB, DDX3X, DDX21, ARFIP2, FBXO2, DDR2, POLR3E, CLCN6, STS, DPP7, GNAI1, WDR44, CCM2, LZIC, VAT1L, RFX7, RGS7, ABCD1, NRIP2, PDCD11, GIT2, ANO6, NCDN, RRP9, PLEC, DCAF13, PALM3, UTP20, AHCYL2, VPS50, DDX31, RPL12, GNA13, SNX11, EIF1AX, AP2A2, TFAP4, PNKP, VPS11, ARFGEF2, NOC2L, ARHGEF10L, VAC14, RCOR2, RPS6KA1, DAG1, PUS1, TOM1L2, CAPZA2, ALDH9A1, FKBP2, SLC27A2, NAGK, CPNE7, ELMO2, POLR1A, UXS1, PFAS, CYB561, DCP1A, ST3GAL6, HSPB1, RAB3B, WDR7, PRDX1, CAMK2G, CDC42EP3, CLTC, DMXL2, RPL17, SERPINB8, RCL1, MYO1C, PVR, PTPRF, PRPF4, PYGB, PALM, RAB5C, RBM34, ANKRD13D, NSUN6, RPS8, MEAK7, RUVBL1, OSBPL7, SCRN1, ACSL4, NCAN, ATP2A2, BCL9L, ITSN1, DDX52, CAPN7, SNX9, GPD2, ESYT1, TRNT1, ZMAT4, AP1B1, OGDH, GOLIM4, PHGDH, CHAF1B, GALK1, PPP1R12B, PRKCB, MTAP, CD44, CRAT, TRIM2, SRCIN1, WIPF1, PGM2L1, PITPNM1, DCTPP1, AKR1A1, PDK1, PANK4, CORO2B, NFS1, LYPLA2, VPS39, RNF213, RPL13, ERMP1, CYB5R1, NT5DC3, HSPA1A, UFC1, MAP1A, NOL6, PCLO, NOP53, GNAZ, PDS5A, HSPE1, DAAM1, MXRA7, ICA1L, ESF1, WDR3, ZNF8, BIN1, CELF6, RPS6KA3, ABCC4, RPN1, VPS45, CYTH1, KEAP1, AGT, IVNS1ABP, PPP4R3B, PFN2, CPNE2, FLCN, LRRFIP2, ZZEF1, PAICS, SYNM, TECPR1, CCDC92, TLN2, OSBPL3, CYFIP2, MAP3K20, ABT1, HOXD8, PM20D2, C1QL1, BRAF, MON2, RPL22L1, CYB5R3, TSC22D4, MASP1, PRDX4, RAB3C, TBC1D24, LILRB4, NT5C3A, QTRT1, PRPS1, PTPRD, MIF, ISLR2, VPS16, PES1, ZNF516, MTHFR, ATP2B4, SERPINB6, ALDH18A1, MAP7D1, CAD, EEF2, C4BPA, MTOR, METTL16, NSF, STX12, PLEKHO2, VPS52, HK2, SCG2, GRK2, ARHGEF11, DCAF1, NRCAM, MAPT, GMPS, BZW2, TMA16, KPNA6, ESYT2, HECW2, LIG4, HYI, TTLL12, RABEP1, SLC4A8, AIF1, RAB8B, CAPZB, BUD13, NOC4L, ERC1, RRP1, ACSS2, C5, TARS1, SYT7, UHRF1, RAP1GAP2, TRAPPC6B, ALDOC, HSPD1, UCK2, SHTN1, BAIAP2, NAPB, IFT25, CHEK1, PWP2, MAPK1, MAPK3, GLDC, LYRM4, SORBS2, DDX10, SNX3, OSGEPL1, EIF4EBP1, ACADVL, IGFBP2, CEBPZ, TRMT10C, RAB23, CD99L2, REEP5, ADPRS, AP3M1, QTRT2, URB2, CNBP, WASL, VDAC2, CTBP2, SDK1, KIAA1958, ERICH3, IMPDH2, AUH, PCYT2, ATP6V0D1, TECPR2, CRYZL1, TMEM222, FUBP3, DMXL1, HP1BP3, PSD, UBE4B, SYT5, POGLUT2, JAK1, ATP6V1C1, POLE3, PANK2, TCEA1, CELF4, BCOR, PYCR1, PLCB3, CNTNAP2, RPL9, DUS3L
Column: 41598_2024_69760_MOESM1_ESM.xlsx-Supplementary_table_8-hugo

Genes (657): DTX4, TRIM28, EED, DCAF13, CORO7, NEURL1B, RNF182, RNF167, HECTD2, MID2, TRIM72, BARD1, PEX2, FBXL20, AAMP, HERC2, RNF41, FBXL19, ASB3, DDB2, RNF149, FBXL5, PEX7, MARCHF7, FBXO27, KAT2B, NLE1, MTMR8, WWP2, MGRN1, PAFAH1B1, ASB10, ASB13, UNKL, TRIM59, SEC31B, HUWE1, KLHL27, IRAK1, CRYAB, NACC1, POC1B, RNF141, WDR3, RNF7, RANBP2, FBXL4, TRIM61, ZBTB8A, TRAIP, TRIM64B, XIAP, EIPR1, PDLIM2, TRIM37, RAG1, FBXO11, RNF26, TRIM56, MEX3D, WDR77, ARIH2, DTL, WWP1, BAZ1B, TRIM49B, NEURL1, BRCA1, LTN1, SOCS5, RBBP5, ZSWIM2, ELOA, KLHL23, FBXW2, RNF135, AURKB, KAT2A, UBR1, ZNRF2, RNF144A, TRIM9, FBXW10, HERC4, CHFR, HERC1, BTBD9, FUS, MYLIP, KLHL32, VHL, ZMYND8, NFX1, FBXO41, RNF43, TRIM25, RNF180, KCTD13, BIRC3, AURKA, TRIM68, TRIM2, RC3H2, TTC3, UBE3B, DCUN1D3, UHRF1, MEX3C, ZMIZ1, DZIP3, TRIM62, VPS18, IRF2BP1, PLRG1, SNRNP40, MARCHF10, WDR5B, RNF19A, TRIM43, KLHL21, RNF145, RNF223, SH3RF3, RCHY1, WDR59, UBE4A, RNF207, RNF122, CNOT4, CCNB1IP1, ZNF219, MARCHF5, NSMCE2, RNF213, GEMIN5, GRWD1, TRAF3IP2, BFAR, MALT1, NEURL3, FANCB, FBXO44, HECW1, FAAP24, PPIL2, SIAH2, FBXW9, TRIM38, FBXO32, NEURL2, GZF1, RNF44, ASB2, EIF3I, RBBP6, FBXO17, ZMIZ2, TRIM11, LNX2, SMURF1, FBXL16, RFFL, IRF2BPL, NOSIP, ZNRF1, AIRE, RNF24, KLHL17, PJA2, RAE1, PCGF2, BIRC7, PWP1, TRIM10, TRIM31, FANCG, TRIM55, PIAS3, TRAF3, TRIM21, WDR37, ERCC8, RNF128, FBXL13, SKP2, SCAF11, SIAH1, HLTF, DNAAF10, TLE2, RNF166, RNF138, WSB2, BUB3, PJA1, MID1, PEX10, TLE3, TBL1XR1, ZBTB16, RAPSN, MARCHF3, SPSB2, HACE1, RFPL4B, ZYG11A, SYTL4, ENC1, PHIP, KLHL8, KCTD11, PRPF19, WDR5, LRWD1, CRBN, CBX8, NEDD4L, FBXO33, MDM2, ZBTB46, ZER1, WDHD1, BABAM2, TRIM7, DCAF11, WDR48, FBXW7, ASB1, RBSN, PHRF1, ASB5, FBXO22, TRIM5, HERC5, ZFP91, ZC3HC1, SEH1L, DPH7, KBTBD3, KMT2C, KLHL6, MKRN1, KLHL18, TBL3, KLHL20, SPSB1, KDM1B, PCGF5, RAB40A, ASB12, RMND5A, PELI2, KLHL38, RNF31, FBXO15, FBXO42, FBXO16, DCAF10, FANCC, HERC3, RNF14, MKRN3, TRIM26, CBLB, PELI3, NEDD4, ZNRF4, RNF125, TRIM40, WDR82, RNF34, CBLC, SHPRH, FEM1A, DTX1, RNFT1, KATNB1, KBTBD7, RHOBTB1, THOC3, CCNF, FBXW11, FBXL7, RACK1, TBL1X, FAAP100, G2E3, KLHL7, E4F1, RNF216, KDM2B, TOPORS, KCTD5, FBXO48, RNF168, FBXO34, KBTBD8, FEM1C, FBXO40, KLHL29, SALL2, GNB5, CIAO1, VPS8, TRIM46, OSTM1, HECW2, CADPS2, BRAP, FZR1, TRIM58, TRIM52, WDSUB1, SKIC8, CBL, CDCA3, NSMCE1, KBTBD13, FBXO5, RICTOR, TLE1, RLIM, UBE4B, FBXO36, LRSAM1, MARCHF8, TRIM64C, ASB6, KLHL10, RAB40C, FANCM, RAB40B, PHC1, RNF20, KLHL11, ARIH1, DCAF5, FEM1B, KLHL24, SMU1, CKS1B, UBOX5, RNF10, TRIM48, ITCH, KBTBD2, TRIM8, THOC6, TRIM6, RNF183, LRRC41, TRIM34, FBXO30, STUB1, RNF11, KCTD6, UBE2D1, RNF123, TRIP12, BRWD1, APAF1, ZBTB11, RNF13, MDM4, RPH3AL, TRIM60, EML5, FBXL14, TRIM54, RBCK1, SOCS7, TRIM32, MYCBP2, SH3RF2, HSPA8, FANCF, FBXO28, PIAS1, MARCHF2, UBE3C, DCAF12, RNF130, FBXO6, ZYG11B, ASB4, PRKN, SPSB3, BMI1, KLHL36, KLHL3, RNF181, TRIM65, RNF113A, TRIM39, RNF126, MARCHF9, IRAK4, UBR7, DCAF7, ZEB2, RNF148, RNF114, ASB7, LITAF, CISH, RNF6, TRIM69, PEX12, ASB16, MIB1, TRIM41, FBXO10, ANKIB1, FBXO25, KLHL9, BCL6B, SOCS6, MLST8, ZMYND11, FBXL2, GNB1, TRPC4AP, SMURF2, KLHL5, RCBTB2, KLHL13, RBBP4, KLHL12, EP300, TRIM13, RWDD3, PCMTD1, DTX3L, WSB1, PRPF4, CBX4, GAN, WDR41, KCMF1, ATG16L1, LRR1, FBXO46, NHLRC1, TAF5, FBXL22, MIB2, WDR12, AMFR, TRIM23, SOCS1, PIAS4, DTX3, KLHL22, KLHL1, ZNF784, FBXO47, RNF2, UHRF2, KBTBD4, OBI1, TNFAIP1, PWP2, KCTD10, RNF32, LONRF2, UBR5, FBXW8, WDR88, DCAF1, KEAP1, TRIM49, AMBRA1, ZNRF3, DCUN1D1, TRAF6, HDAC4, RNF150, FBXL15, WDR53, CBLL2, TRIM24, SALL1, ASB11, PCGF1, DCAF6, WDR89, PCGF6, SYVN1, CBLL1, IBTK, WDR1, MARCHF6, TRIM45, TRAF4, RNF185, DTX2, BIRC2, TRIML2, FANCL, TRIML1, UBR2, FBH1, POC1A, TAF5L, LONRF3, RNF103, SEC13, TRIM33, FANCA, FBXL18, RNF40, SEL1L, RAD18, ECT2L, HERC6, GTF3C2, FBXO7, WDR17, UBR3, RNF220, FBXL12, RC3H1, PLAA, TRIM50, AREL1, DCAF8, PDZRN3, STRN4, EML6, MNAT1, CDC20, TRIM63, KBTBD6, ABTB1, KLHL15, KLHL28, FBXL17, RNF170, VPS41, TRIM4, TRIM15, PRC1, PIAS2, RNF38, TRIM67, RNF169, RMND5B, SOCS3, FBXW12, TRIM17, GNB3, RFWD3, RAB40AL, PHF21A, FBXO31, PHF14, LZTR1, CREBBP, TRAF5, TEP1, MAP3K1, TRIM74, TBL1Y, KCTD21, TULP4, TRIM73, ASB8, RBX1, WDR87, FBXO39, FBXO8, MARCHF1, PAAF1, FBXL6, RNF215, BTRC, RBBP7, RNF111, FBXW4, FBXL3, MARCHF11, MED8, WDR47, FBXO4, PELI1, ARK2C, ASB17, TRIM22, UBE3A, SPOPL, RNF214, WDTC1, FBXW5, RNF4, RNF115, ABTB2, RNF25, LNX1, WDR76, RABGEF1, PML, RNF133, TRIM3, SPSB4, NUP43, RNF19B, ASB9, RNF139, SH3RF1, KLHL25, RNF187, MUL1, RNF8, GNB2, WDR6, COP1, RASD2, FBXO9, FBXO24, RNF146, SOCS4, MARCHF4, TRIM27, UBR4, FBXO45, FBXL8, MSL2, MKRN2, RNF144B, RING1, KDM2A, SART1, UFL1, GMCL2, TRIM47, TMF1, HECTD1, TRIM36, TRIM71, BTBD1, WDR26, WDR33, DCAF4, RNF5, TRAF2, RCBTB1, TRAF7, PCGF3, FANCE, RNF217, PHF7, TRIM35, WDR18, STC1, CSTF1, FBXO3, HECTD3
Column: 41598_2024_69760_MOESM1_ESM.xlsx-Supplementary_table_9-E3

Genes (104): UFSP2, USP38, USP20, ZRANB1, USP33, PAN2, OTUD4, UCHL5, ZC3H12A, USP35, SENP2, UCHL3, MYSM1, USP13, STAMBP, USP2, TRIM44, USP22, JOSD1, OTUD6A, SENP6, USP17L2, OTUD1, CYLD, OTUD7B, USP29, SENP8, PARP11, USP18, USP47, MINDY2, USP17L30, USP21, OTUD3, USP6, USP10, USP31, MINDY3, ATXN3, USP27X, USPL1, USP34, USP26, EIF3F, OTUD6B, USP1, COPS5, USP39, USP42, BAP1, SENP3, USP37, MPND, USP16, UFD1, BRCC3, USP4, USP51, USP50, SENP1, OTUD5, USP53, USP7, USP36, STAMBPL1, USP5, USP9Y, ATXN3L, OTUB1, OTUD7A, USP49, UCHL1, USP54, USP9X, USP30, USP19, USP46, USP43, YOD1, USP40, USP12, USP25, USP44, OTUB2, TNFAIP3, USP24, USP8, USP28, USP48, USP32, JOSD2, USP15, SENP5, USP11, USP14, USP3, TAF1D, PSMD7, VCPIP1, OTULIN, PSMD14, EIF3H, XRCC6, USP45
Column: 41598_2024_69760_MOESM1_ESM.xlsx-Supplementary_table_9-USP

Genes (27): RBCK1, KEAP1, UBE4B, HECW2, HLTF, PWP2, TRIM3, SHPRH, HECTD3, DCAF8, UHRF1, RNF213, VPS41, MKRN2, HERC4, PRPF4, DCAF13, TRIM24, TRIM2, UFL1, FBXO42, GNB5, HECW1, WDR3, TBL3, TRIM28, TRIM36
Column: 41598_2024_69760_MOESM1_ESM.xlsx-Supplementary_table_9-27_common_elements_in_DEG_and_E3

Paper: PMC11319589
